Paper: PMC6035117
Source: Rummagene, which extracts columns of genes from supplementary tables. Genes are given as human symbols even where the study used another organism, and not in the table's order.

Column: v1.xml-Table_2-Positional_map
Genes (7): TSLIG3A, EPSTI1, MTSS1, CPNE8, PIK3CD, WSCD1, ABLIM2
